Paper: PMC6185985 (part 3 of 7)
Source: Rummagene, which extracts columns of genes from supplementary tables. Genes are given as human symbols even where the study used another organism, and not in the table's order.

Column: 41467_2018_6498_MOESM7_ESM.xlsx-Sheet1-Unnamed_126
Caption: (Supplementary Table 2) to identify gene-set signatures representing highly expressed cell-type-specific genes (Supplementary data **4**)  Supplementary Data 4
Genes (12): HIGD1A, TCIM, TMEM132D, SIX4, AFAP1L1, CEP126, RASEF, RGL1, CD24, BPIFC, FGG, LOX

Column: 41467_2018_6498_MOESM7_ESM.xlsx-Sheet1-Unnamed_127
Caption: (Supplementary Table 2) to identify gene-set signatures representing highly expressed cell-type-specific genes (Supplementary data **4**)  Supplementary Data 4
Genes (13): HHATL, QDPR, JPT1, HHLA2, HLA-DMB, KCNMB2, CAVIN3, KCNG3, FTL, EPAS1, CHN2, SLC43A1, SDC1

Column: 41467_2018_6498_MOESM7_ESM.xlsx-Sheet1-Unnamed_128
Caption: (Supplementary Table 2) to identify gene-set signatures representing highly expressed cell-type-specific genes (Supplementary data **4**)  Supplementary Data 4
Genes (12): H2BC3, LDHB, BEX3, HLA-DRB1, NEUROD1, DEFB116, TPD52, TUBB2A, C1S, MEIS2, LRRC8C, PRH2

Column: 41467_2018_6498_MOESM7_ESM.xlsx-Sheet1-Unnamed_129
Caption: (Supplementary Table 2) to identify gene-set signatures representing highly expressed cell-type-specific genes (Supplementary data **4**)  Supplementary Data 4
Genes (13): STOM, CPLX2, HS6ST1, TSPAN1, IGFBPL1, PFKFB3, MLLT11, SYT1, COL8A1, ACKR3, SGSM1, EGR1, INSR

Column: 41467_2018_6498_MOESM7_ESM.xlsx-Sheet1-Unnamed_130
Caption: (Supplementary Table 2) to identify gene-set signatures representing highly expressed cell-type-specific genes (Supplementary data **4**)  Supplementary Data 4
Genes (11): RADX, TM4SF1, MAN1C1, THSD4, TGFBR2, NR4A1, CP, CHL1, TXNDC11, TBX2, UGT2B7

Column: 41467_2018_6498_MOESM7_ESM.xlsx-Sheet1-Unnamed_131
Caption: (Supplementary Table 2) to identify gene-set signatures representing highly expressed cell-type-specific genes (Supplementary data **4**)  Supplementary Data 4
Genes (13): TCEAL2, NFIB, CLDN10, RGPD5, FAM3B, ABHD15, MFGE8, RFLNB, KIF5C, CALCB, SLC4A4, SCN1B, LDLRAP1

Column: 41467_2018_6498_MOESM7_ESM.xlsx-Sheet1-Unnamed_132
Caption: (Supplementary Table 2) to identify gene-set signatures representing highly expressed cell-type-specific genes (Supplementary data **4**)  Supplementary Data 4
Genes (11): PPP4R4, ZEB2, GBP3, RGPD6, MYCN, ACP5, SYNE2, PTGER4, CD44, TMEM260, CAMK2N1

Column: 41467_2018_6498_MOESM7_ESM.xlsx-Sheet1-Unnamed_133
Caption: (Supplementary Table 2) to identify gene-set signatures representing highly expressed cell-type-specific genes (Supplementary data **4**)  Supplementary Data 4
Genes (11): SDS, ARL4D, PRKG2, CADM1, PCDH17, HNF4G, NID2, APLP1, EFNA1, KRTCAP3, FMN2

Column: 41467_2018_6498_MOESM7_ESM.xlsx-Sheet1-Unnamed_134
Caption: (Supplementary Table 2) to identify gene-set signatures representing highly expressed cell-type-specific genes (Supplementary data **4**)  Supplementary Data 4
Genes (13): HOPX, CXCL8, PPARGC1A, SEMA6A, KCNMB2, TGFB1I1, NOTCH2, GBP4, AADAC, ROBO1, VIM, METTL21A, RUNX1T1

Column: 41467_2018_6498_MOESM7_ESM.xlsx-Sheet1-Unnamed_135
Caption: (Supplementary Table 2) to identify gene-set signatures representing highly expressed cell-type-specific genes (Supplementary data **4**)  Supplementary Data 4
Genes (12): ZDHHC14, H3C7, SREK1, PRSS1, FBP1, MAGEL2, ITPR1, USP6, SERPINA6, NOVA2, HLA-DPA1, LAMB1

Column: 41467_2018_6498_MOESM7_ESM.xlsx-Sheet1-Unnamed_136
Caption: (Supplementary Table 2) to identify gene-set signatures representing highly expressed cell-type-specific genes (Supplementary data **4**)  Supplementary Data 4
Genes (13): ANXA3, NPHP4, FEV, NFIB, ZNF792, HNMT, B2M, ANO5, FRMD4A, BMP1, PER3, OCRL, C2orf42

Column: 41467_2018_6498_MOESM7_ESM.xlsx-Sheet1-Unnamed_137
Caption: (Supplementary Table 2) to identify gene-set signatures representing highly expressed cell-type-specific genes (Supplementary data **4**)  Supplementary Data 4
Genes (11): RFX6, GPR160, BMPR2, ADGRV1, SYNM, GADD45G, H3-5, PPP1R3B, MMP1, KCNJ11, SRD5A1

Column: 41467_2018_6498_MOESM7_ESM.xlsx-Sheet1-Unnamed_138
Caption: (Supplementary Table 2) to identify gene-set signatures representing highly expressed cell-type-specific genes (Supplementary data **4**)  Supplementary Data 4
Genes (13): DLG3, SOBP, ST8SIA4, EPHA4, AKAP19, PALM2AKAP2, C1GALT1, PHTF2, NOL4, EDN1, CDH6, GLRX, KCNE4

Column: 41467_2018_6498_MOESM7_ESM.xlsx-Sheet1-Unnamed_139
Caption: (Supplementary Table 2) to identify gene-set signatures representing highly expressed cell-type-specific genes (Supplementary data **4**)  Supplementary Data 4
Genes (13): FOS, ELAPOR1, ARHGAP18, PRSS23, SERPINF1, FAM13A, PIPOX, LAMB3, KCNH6, NBL1, NACA2, KCNG3, GATA2

Column: 41467_2018_6498_MOESM7_ESM.xlsx-Sheet1-Unnamed_140
Caption: (Supplementary Table 2) to identify gene-set signatures representing highly expressed cell-type-specific genes (Supplementary data **4**)  Supplementary Data 4
Genes (12): REG3G, SOCS1, IL13RA2, RAB31, AMY2B, DACH2, PLA2G7, HSPA1B, CDK14, EHF, CNTN4, TUBA1A

Column: 41467_2018_6498_MOESM7_ESM.xlsx-Sheet1-Unnamed_141
Caption: (Supplementary Table 2) to identify gene-set signatures representing highly expressed cell-type-specific genes (Supplementary data **4**)  Supplementary Data 4
Genes (13): PRKCE, HAVCR2, CEBPG, KANK4, MYH10, PGCKA1, S100A16, SPA17, MTURN, CDH2, SPARCL1, REV3L, IL22RA1

Column: 41467_2018_6498_MOESM7_ESM.xlsx-Sheet1-Unnamed_142
Caption: (Supplementary Table 2) to identify gene-set signatures representing highly expressed cell-type-specific genes (Supplementary data **4**)  Supplementary Data 4
Genes (13): CACNA2D1, CDCA7L, ABCA5, CNGA3, KCNIP1, SLC25A53, RGL1, PIEZO2, CCNB3, TRPC4, LRG1, CD9, ID3

Column: 41467_2018_6498_MOESM7_ESM.xlsx-Sheet1-Unnamed_143
Caption: (Supplementary Table 2) to identify gene-set signatures representing highly expressed cell-type-specific genes (Supplementary data **4**)  Supplementary Data 4
Genes (13): TRIM55, CYP4F3, FGL2, ACVR1B, CNNM1, GPAT4, SERPINB1, SRGN, ZXDC, IFITM3, PMEPA1, SNAI1, ZNF778

Column: 41467_2018_6498_MOESM7_ESM.xlsx-Sheet1-Unnamed_144
Caption: (Supplementary Table 2) to identify gene-set signatures representing highly expressed cell-type-specific genes (Supplementary data **4**)  Supplementary Data 4
Genes (12): LCN6, PYGO2, PRSS23, FABP5, MBOAT2, CADM1, STOM, IDS, F2RL2, VDR, AQP12A, TPD52L1

Column: 41467_2018_6498_MOESM7_ESM.xlsx-Sheet1-Unnamed_145
Caption: (Supplementary Table 2) to identify gene-set signatures representing highly expressed cell-type-specific genes (Supplementary data **4**)  Supplementary Data 4
Genes (13): ANKRD1, SMIM24, FRMD4B, FYB2, SLC6A17, SURF4, RASEF, RASGEF1B, MAP2, KANK2, TRMT9B, AHNAK, NOTCH1

Column: 41467_2018_6498_MOESM7_ESM.xlsx-Sheet1-Unnamed_146
Caption: (Supplementary Table 2) to identify gene-set signatures representing highly expressed cell-type-specific genes (Supplementary data **4**)  Supplementary Data 4
Genes (13): ESR1, ZEB1, PPM1K, STRIP2, FKBP10, MAB21L3, KCNJ6, MLPH, COX6A2, PRSS2, SLC1A1, LYN, PSD3

Column: 41467_2018_6498_MOESM7_ESM.xlsx-Sheet1-Unnamed_147
Caption: (Supplementary Table 2) to identify gene-set signatures representing highly expressed cell-type-specific genes (Supplementary data **4**)  Supplementary Data 4
Genes (12): MS4A7, S100A4, C21orf91, P2RY6, GPRC5A, NTN1, PDZRN3, MAMLD1, ARSL, SH3KBP1, PHGDH, HSPB8

Column: 41467_2018_6498_MOESM7_ESM.xlsx-Sheet1-Unnamed_148
Caption: (Supplementary Table 2) to identify gene-set signatures representing highly expressed cell-type-specific genes (Supplementary data **4**)  Supplementary Data 4
Genes (13): ERICH3, MDFIC, GNG11, ATP8B1, MAB21L4, LIFR, PDZK1IP1, CCDC86, ATP1A1, APLP1, SLC2A1, THSD7A, CAPS

Column: 41467_2018_6498_MOESM7_ESM.xlsx-Sheet1-Unnamed_149
Caption: (Supplementary Table 2) to identify gene-set signatures representing highly expressed cell-type-specific genes (Supplementary data **4**)  Supplementary Data 4
Genes (12): GAD2, NUAK1, SELENOW, ERBB3, GCNT3, PDK3, RAI14, FHL2, UACA, LRP11, ABCG2, CCNA2

Column: 41467_2018_6498_MOESM7_ESM.xlsx-Sheet1-Unnamed_150
Caption: (Supplementary Table 2) to identify gene-set signatures representing highly expressed cell-type-specific genes (Supplementary data **4**)  Supplementary Data 4
Genes (12): TLCD4, BIRC3, STAU2, RGL1, KBTBD8, THBS1, DDR1, CDK5R1, EDN1, CLDN4, SULF2, EFNB2

Column: 41467_2018_6498_MOESM7_ESM.xlsx-Sheet1-Unnamed_151
Caption: (Supplementary Table 2) to identify gene-set signatures representing highly expressed cell-type-specific genes (Supplementary data **4**)  Supplementary Data 4
Genes (13): PEG10, CHST8, RUNX1, INA, PLTP, ATP1B2, IFITM1, PTPRH, GCNT1, LAMA3, ELAVL4, ARAP2, OSBPL8

Column: 41467_2018_6498_MOESM7_ESM.xlsx-Sheet1-Unnamed_152
Caption: (Supplementary Table 2) to identify gene-set signatures representing highly expressed cell-type-specific genes (Supplementary data **4**)  Supplementary Data 4
Genes (13): MAP6, RNF187, GRM8, PHLDB1, HS6ST3, SH3BP4, APOE, TRIM5, CDKN1A, CMTM7, DUSP6, TMT1A, LEAP2

Column: 41467_2018_6498_MOESM7_ESM.xlsx-Sheet1-Unnamed_153
Caption: (Supplementary Table 2) to identify gene-set signatures representing highly expressed cell-type-specific genes (Supplementary data **4**)  Supplementary Data 4
Genes (12): CCL28, ENDOD1, SCARA3, GABRG2, RHOBTB3, ATP1B2, KIF12, CLMN, SLC7A11, C14orf132, MCOLN3, KRT19

Column: 41467_2018_6498_MOESM7_ESM.xlsx-Sheet1-Unnamed_154
Caption: (Supplementary Table 2) to identify gene-set signatures representing highly expressed cell-type-specific genes (Supplementary data **4**)  Supplementary Data 4
Genes (12): CALU, MPP1, CA2, EPHA4, MMP16, MEIS2, GALNT7, DACH1, DYNC2H1, TAGLN3, LRRC8A, SNTB1

Column: 41467_2018_6498_MOESM7_ESM.xlsx-Sheet1-Unnamed_155
Caption: (Supplementary Table 2) to identify gene-set signatures representing highly expressed cell-type-specific genes (Supplementary data **4**)  Supplementary Data 4
Genes (13): IDS, ENPP1, SLC6A20, IL1R1, OCLN, GPNMB, RAB3D, IL22, C1QL1, NRARP, CLEC4C, DIP2C, REG3A

Column: 41467_2018_6498_MOESM7_ESM.xlsx-Sheet1-Unnamed_156
Caption: (Supplementary Table 2) to identify gene-set signatures representing highly expressed cell-type-specific genes (Supplementary data **4**)  Supplementary Data 4
Genes (11): SLC45A3, MET, PDZD2, HMGCLL1, IFIT3, GNAS, NIBAN1, IFIH1, OLFML2A, SERPINH1, QDPR

Column: 41467_2018_6498_MOESM7_ESM.xlsx-Sheet1-Unnamed_157
Caption: (Supplementary Table 2) to identify gene-set signatures representing highly expressed cell-type-specific genes (Supplementary data **4**)  Supplementary Data 4
Genes (12): NFKBIZ, TIGD2, TLCD1, CD9, TCEAL5, PGC, NOTCH1, COL9A2, LYZ, FCER1G, P2RY1, KCNA5

Column: 41467_2018_6498_MOESM7_ESM.xlsx-Sheet1-Unnamed_158
Caption: (Supplementary Table 2) to identify gene-set signatures representing highly expressed cell-type-specific genes (Supplementary data **4**)  Supplementary Data 4
Genes (12): LSP1, CEBPA, MYL6, CHSY1, RIN2, NLRC3, RFT1, LAPTM5, SYT4, SERPINA10, PKP2, CYP17A1

Column: 41467_2018_6498_MOESM7_ESM.xlsx-Sheet1-Unnamed_159
Caption: (Supplementary Table 2) to identify gene-set signatures representing highly expressed cell-type-specific genes (Supplementary data **4**)  Supplementary Data 4
Genes (12): AKR1C3, UNC80, QPCT, DHRS7, CDKN2B, GAD2, SMIM3, SLC6A4, UGT2A3, ABCC3, IGFBP7, NEFM

Column: 41467_2018_6498_MOESM7_ESM.xlsx-Sheet1-Unnamed_160
Caption: (Supplementary Table 2) to identify gene-set signatures representing highly expressed cell-type-specific genes (Supplementary data **4**)  Supplementary Data 4
Genes (11): MDFIC, BTG2, SERPINB1, BTBD3, PTPRN, CABP7, ABTB3, SPTBN1, PI4K2B, PPP1R18, NPY

Column: 41467_2018_6498_MOESM7_ESM.xlsx-Sheet1-Unnamed_161
Caption: (Supplementary Table 2) to identify gene-set signatures representing highly expressed cell-type-specific genes (Supplementary data **4**)  Supplementary Data 4
Genes (12): TSPEAR, PLIN3, SYBU, CD24, CXCL1, SLC16A3, FLNA, NLGN4Y, LRRC42, UPB1, PODXL, SH2D3C

Column: 41467_2018_6498_MOESM7_ESM.xlsx-Sheet1-Unnamed_162
Caption: (Supplementary Table 2) to identify gene-set signatures representing highly expressed cell-type-specific genes (Supplementary data **4**)  Supplementary Data 4
Genes (10): PHLDA1, PRKCE, KCNJ16, MT1H, BAG3, RASGRP3, DUSP6, H2AC12, EGR4, PIK3C2G

Column: 41467_2018_6498_MOESM7_ESM.xlsx-Sheet1-Unnamed_163
Caption: (Supplementary Table 2) to identify gene-set signatures representing highly expressed cell-type-specific genes (Supplementary data **4**)  Supplementary Data 4
Genes (11): ARL4D, RASSF6, MYT1, DNM2, KCNIP1, ABCG2, NKX6-3, FHOD1, CDKN2A, ARHGEF2, TRIM47

Column: 41467_2018_6498_MOESM7_ESM.xlsx-Sheet1-Unnamed_164
Caption: (Supplementary Table 2) to identify gene-set signatures representing highly expressed cell-type-specific genes (Supplementary data **4**)  Supplementary Data 4
Genes (11): DZIP3, IGFBP7, ACADL, CYP3A5, ALDOC, PALM2AKAP2, LDHB, SEC14L1, CAMK2B, MYOF, PACSIN2

Column: 41467_2018_6498_MOESM7_ESM.xlsx-Sheet1-Unnamed_165
Caption: (Supplementary Table 2) to identify gene-set signatures representing highly expressed cell-type-specific genes (Supplementary data **4**)  Supplementary Data 4
Genes (11): KIAA1549L, GRIA4, S100A11, SPINT2, EFEMP1, FAM107B, NAP1L3, FGF7, MMP1, ALCAM, RAI14

Column: 41467_2018_6498_MOESM7_ESM.xlsx-Sheet1-Unnamed_166
Caption: (Supplementary Table 2) to identify gene-set signatures representing highly expressed cell-type-specific genes (Supplementary data **4**)  Supplementary Data 4
Genes (12): USH1C, TCIM, FOXP2, DMRTA1, IGSF1, DAB2IP, FEV, ABHD15, PRKG1, KLF4, PLCL2, LGALS3

Column: 41467_2018_6498_MOESM7_ESM.xlsx-Sheet1-Unnamed_167
Caption: (Supplementary Table 2) to identify gene-set signatures representing highly expressed cell-type-specific genes (Supplementary data **4**)  Supplementary Data 4
Genes (12): ABHD10, PLCL2, LAD1, CDKN3, SOX9, MCUB, SEZ6L2, CD9, ADAMTS1, ITPRIP, PLAUR, SRF

Column: 41467_2018_6498_MOESM7_ESM.xlsx-Sheet1-Unnamed_168
Caption: (Supplementary Table 2) to identify gene-set signatures representing highly expressed cell-type-specific genes (Supplementary data **4**)  Supplementary Data 4
Genes (12): ZC3H12A, ELMO1, YAP1, FXYD5, MYOF, WFDC2, P4HTM, SETBP1, RXRG, DNAJB9, ZNF532, PRSS8

Column: 41467_2018_6498_MOESM7_ESM.xlsx-Sheet1-Unnamed_169
Caption: (Supplementary Table 2) to identify gene-set signatures representing highly expressed cell-type-specific genes (Supplementary data **4**)  Supplementary Data 4
Genes (11): PTP4A3, ALDH1L2, SLC39A8, CD34, MT1G, GPR160, DDC, TANC2, GBP2, ACSL6, MCTP2

Column: 41467_2018_6498_MOESM7_ESM.xlsx-Sheet1-Unnamed_170
Caption: (Supplementary Table 2) to identify gene-set signatures representing highly expressed cell-type-specific genes (Supplementary data **4**)  Supplementary Data 4
Genes (11): JAM3, SERPINB4, CYSTM1, TIFA, WWTR1, ELF3, DGAT2, REEP4, FSCN1, UNC5B, TAGLN3

Column: 41467_2018_6498_MOESM7_ESM.xlsx-Sheet1-Unnamed_171
Caption: (Supplementary Table 2) to identify gene-set signatures representing highly expressed cell-type-specific genes (Supplementary data **4**)  Supplementary Data 4
Genes (11): CCN1, RBMS1, SYNE2, TMEM60, KLF5, TSPAN7, ACP2, HKDC1, INHBE, LRRC32, PNMA2

Column: 41467_2018_6498_MOESM7_ESM.xlsx-Sheet1-Unnamed_172
Caption: (Supplementary Table 2) to identify gene-set signatures representing highly expressed cell-type-specific genes (Supplementary data **4**)  Supplementary Data 4
Genes (12): TMED6, PAX6, CDHR1, REG4, KCNK16, HLX, CREM, FGFR2, MXRA8, INSR, CLCN5, B3GNT2

Column: 41467_2018_6498_MOESM7_ESM.xlsx-Sheet1-Unnamed_173
Caption: (Supplementary Table 2) to identify gene-set signatures representing highly expressed cell-type-specific genes (Supplementary data **4**)  Supplementary Data 4
Genes (12): BHLHE41, ADCY2, PLIN5, FZD4, FGF2, MFSD2A, FGF12, CSF1, SH2B3, CRELD2, CYGB, MAP9

Column: 41467_2018_6498_MOESM7_ESM.xlsx-Sheet1-Unnamed_174
Caption: (Supplementary Table 2) to identify gene-set signatures representing highly expressed cell-type-specific genes (Supplementary data **4**)  Supplementary Data 4
Genes (12): IQGAP2, CCDC88C, IL6, TUSC3, ANXA10, ZDHHC14, RGPD8, NHSL3, HOXB6, MUC1, MT1F, MAP2

Column: 41467_2018_6498_MOESM7_ESM.xlsx-Sheet1-Unnamed_175
Caption: (Supplementary Table 2) to identify gene-set signatures representing highly expressed cell-type-specific genes (Supplementary data **4**)  Supplementary Data 4
Genes (12): FRMD6, STK17A, S100A16, ASAP1, AMOTL2, CD99L2, PTF1A, LRRTM2, SOCS2, HID1, RILPL2, FOXRED1

Column: 41467_2018_6498_MOESM7_ESM.xlsx-Sheet1-Unnamed_176
Caption: (Supplementary Table 2) to identify gene-set signatures representing highly expressed cell-type-specific genes (Supplementary data **4**)  Supplementary Data 4
Genes (12): SLC2A1, MALL, TCEAL5, CXCL8, KCNB2, ARHGAP29, MRC1, PDP2, EBF1, CYP3A4, AACS, KCNJ8

Column: 41467_2018_6498_MOESM7_ESM.xlsx-Sheet1-Unnamed_177
Caption: (Supplementary Table 2) to identify gene-set signatures representing highly expressed cell-type-specific genes (Supplementary data **4**)  Supplementary Data 4
Genes (12): ITPRIP, YAP1, PM20D1, CFAP300, FATE1, LGI1, SMAD7, FLT1, ADA2, KCNK17, EXOC6, DHRS3

Column: 41467_2018_6498_MOESM7_ESM.xlsx-Sheet1-Unnamed_178
Caption: (Supplementary Table 2) to identify gene-set signatures representing highly expressed cell-type-specific genes (Supplementary data **4**)  Supplementary Data 4
Genes (12): LY75, PDGFA, MYC, RAB3B, LYPD1, LMO2, FAM53C, LHFPL2, INSM1, BTG3, KMO, NID1

Column: 41467_2018_6498_MOESM7_ESM.xlsx-Sheet1-Unnamed_179
Caption: (Supplementary Table 2) to identify gene-set signatures representing highly expressed cell-type-specific genes (Supplementary data **4**)  Supplementary Data 4
Genes (12): STXBP6, SHISAL2B, CLIC4, AKT3, PIP, ANK3, SLC43A3, HPN, SH2D4A, MADCAM1, MPST, TENT5C

Column: 41467_2018_6498_MOESM7_ESM.xlsx-Sheet1-Unnamed_180
Caption: (Supplementary Table 2) to identify gene-set signatures representing highly expressed cell-type-specific genes (Supplementary data **4**)  Supplementary Data 4
Genes (12): RNF24, XYLT1, ZMAT1, ITPRIPL2, TPSB2, STX11, TMEM64, KRT23, GOLM1, FOXC1, IGFBP3, HTRA3

Column: 41467_2018_6498_MOESM7_ESM.xlsx-Sheet1-Unnamed_181
Caption: (Supplementary Table 2) to identify gene-set signatures representing highly expressed cell-type-specific genes (Supplementary data **4**)  Supplementary Data 4
Genes (12): KCNJ16, TCEAL5, CELF2, CD99, KRT7, ZEB1, DAB2IP, FYB1, FGFBP1, NRXN3, TMOD1, TLE2

Column: 41467_2018_6498_MOESM7_ESM.xlsx-Sheet1-Unnamed_182
Caption: (Supplementary Table 2) to identify gene-set signatures representing highly expressed cell-type-specific genes (Supplementary data **4**)  Supplementary Data 4
Genes (12): GRB10, ICA1L, COXFA4, PHLDA1, FTL, MPC2, TCEA3, PLA2G4A, PABPC4, SLCO5A1, ZNF710, GNAZ

Column: 41467_2018_6498_MOESM7_ESM.xlsx-Sheet1-Unnamed_183
Caption: (Supplementary Table 2) to identify gene-set signatures representing highly expressed cell-type-specific genes (Supplementary data **4**)  Supplementary Data 4
Genes (12): CCN1, TINAGL1, TMEM154, KIRREL3, SSTR1, FLRT3, ALDOC, PKP4, MAP3K5, CNIH3, MARK1, CYFIP2

Column: 41467_2018_6498_MOESM7_ESM.xlsx-Sheet1-Unnamed_184
Caption: (Supplementary Table 2) to identify gene-set signatures representing highly expressed cell-type-specific genes (Supplementary data **4**)  Supplementary Data 4
Genes (10): ACVR1C, SLC12A7, PCSK1N, ASAH1, SLC16A7, ALCAM, RAB31, PARD6B, TMSB4X, MIS18A

Column: 41467_2018_6498_MOESM7_ESM.xlsx-Sheet1-Unnamed_185
Caption: (Supplementary Table 2) to identify gene-set signatures representing highly expressed cell-type-specific genes (Supplementary data **4**)  Supplementary Data 4
Genes (12): TMOD1, TMSB4X, KLF5, RASD1, ARFGEF3, STON2, HIC1, EMC10, BAMBI, KCTD8, IFI16, HSD17B13

Column: 41467_2018_6498_MOESM7_ESM.xlsx-Sheet1-Unnamed_186
Caption: (Supplementary Table 2) to identify gene-set signatures representing highly expressed cell-type-specific genes (Supplementary data **4**)  Supplementary Data 4
Genes (12): FBXL16, NEUROD1, BAIAP2L1, DIRAS3, ST3GAL5, TPM4, IFNL3, HIP1, BMP1, MNX1, TXNIP, B4GALT5

Column: 41467_2018_6498_MOESM7_ESM.xlsx-Sheet1-Unnamed_187
Caption: (Supplementary Table 2) to identify gene-set signatures representing highly expressed cell-type-specific genes (Supplementary data **4**)  Supplementary Data 4
Genes (12): SVIL, ABCB1, RTKN2, WNT2B, LCLAT1, STEAP1, ACSM3, FOS, LPAR6, SLC12A2, RXRG, SEMA6D

Column: 41467_2018_6498_MOESM7_ESM.xlsx-Sheet1-Unnamed_188
Caption: (Supplementary Table 2) to identify gene-set signatures representing highly expressed cell-type-specific genes (Supplementary data **4**)  Supplementary Data 4
Genes (11): ZNF185, RDH10, GREM2, MET, GLP1R, HDAC7, OSMR, PLA2G1B, RASGRP3, ABHD16A, NRP1

Column: 41467_2018_6498_MOESM7_ESM.xlsx-Sheet1-Unnamed_189
Caption: (Supplementary Table 2) to identify gene-set signatures representing highly expressed cell-type-specific genes (Supplementary data **4**)  Supplementary Data 4
Genes (12): IRAK2, LONRF2, RAB27B, TGFBI, PPP1R1A, COX8A, TOM1, GNAI1, GPSM1, QKI, SMIM3, AXL

Column: 41467_2018_6498_MOESM7_ESM.xlsx-Sheet1-Unnamed_190
Caption: (Supplementary Table 2) to identify gene-set signatures representing highly expressed cell-type-specific genes (Supplementary data **4**)  Supplementary Data 4
Genes (12): THBD, TNS1, OSMR, CDH8, MSR1, TTC8, SCTR, STK32A, TPM1, PEA15, ATF3, UBE2QL1

Column: 41467_2018_6498_MOESM7_ESM.xlsx-Sheet1-Unnamed_191
Caption: (Supplementary Table 2) to identify gene-set signatures representing highly expressed cell-type-specific genes (Supplementary data **4**)  Supplementary Data 4
Genes (11): CSRNP3, ADAM19, MYRF, ELK3, VWA5A, RASSF6, SERINC2, GAD1, PEG10, TMEM132B, BUB1

Column: 41467_2018_6498_MOESM7_ESM.xlsx-Sheet1-Unnamed_192
Caption: (Supplementary Table 2) to identify gene-set signatures representing highly expressed cell-type-specific genes (Supplementary data **4**)  Supplementary Data 4
Genes (12): TFCP2L1, IFITM2, IGSF3, CACNA2D2, ITGA6, DCBLD2, KLKB1, FGF12, LDB2, GCLC, MGAT4A, TMEM37

Column: 41467_2018_6498_MOESM7_ESM.xlsx-Sheet1-Unnamed_193
Caption: (Supplementary Table 2) to identify gene-set signatures representing highly expressed cell-type-specific genes (Supplementary data **4**)  Supplementary Data 4
Genes (12): SLC6A6, IL4R, GUCY1A2, SNCB, PBLD, MSANTD1, PPIL6, INSM1, PCDHB4, SMAD3, MAP3K20, FHDC1

Column: 41467_2018_6498_MOESM7_ESM.xlsx-Sheet1-Unnamed_194
Caption: (Supplementary Table 2) to identify gene-set signatures representing highly expressed cell-type-specific genes (Supplementary data **4**)  Supplementary Data 4
Genes (11): IGSF11, BICDL2, ALOX5, SGSM1, RBMS1, PGR, ENC1, SORD, RASGRF2, RCAN3, CYP1B1

Column: 41467_2018_6498_MOESM7_ESM.xlsx-Sheet1-Unnamed_195
Caption: (Supplementary Table 2) to identify gene-set signatures representing highly expressed cell-type-specific genes (Supplementary data **4**)  Supplementary Data 4
Genes (12): SH2B3, SYP, DRC12, DNAJB9, DNAH5, SOX4, BEX1, DHCR24, SAMD1, TMEM31, GALNT3, DPYSL3

Column: 41467_2018_6498_MOESM7_ESM.xlsx-Sheet1-Unnamed_196
Caption: (Supplementary Table 2) to identify gene-set signatures representing highly expressed cell-type-specific genes (Supplementary data **4**)  Supplementary Data 4
Genes (11): TMCO5A, PLA2G4A, KITLG, EHD4, RND3, MLLT11, CENPC, SHISA2, ITGA2, NFKBIA, BEX4

Column: 41467_2018_6498_MOESM7_ESM.xlsx-Sheet1-Unnamed_197
Caption: (Supplementary Table 2) to identify gene-set signatures representing highly expressed cell-type-specific genes (Supplementary data **4**)  Supplementary Data 4
Genes (11): PCDH20, B4GALT1, SERPIND1, ARHGEF3, PSAT1, PRLR, SLC44A2, PNMA8A, KRT80, MPP1, MPRIP

Column: 41467_2018_6498_MOESM7_ESM.xlsx-Sheet1-Unnamed_198
Caption: (Supplementary Table 2) to identify gene-set signatures representing highly expressed cell-type-specific genes (Supplementary data **4**)  Supplementary Data 4
Genes (12): SLC30A8, TNFRSF12A, SLC44A4, EEIG1, GPR158, CSF2RB, C3orf52, CHAC1, TIFAB, ZNF175, MMRN1, CREB3L1

Column: 41467_2018_6498_MOESM7_ESM.xlsx-Sheet1-Unnamed_199
Caption: (Supplementary Table 2) to identify gene-set signatures representing highly expressed cell-type-specific genes (Supplementary data **4**)  Supplementary Data 4
Genes (12): LRG1, NR3C1, KIAA1549L, PLA2G7, CXXC4, ADAM9, ALKAL2, SPHK1, CAVIN1, CSGALNACT1, SNTG2, TMEM150C

Column: 41467_2018_6498_MOESM7_ESM.xlsx-Sheet1-Unnamed_200
Caption: (Supplementary Table 2) to identify gene-set signatures representing highly expressed cell-type-specific genes (Supplementary data **4**)  Supplementary Data 4
Genes (11): KCNMA1, SASH1, CDC42EP3, NECTIN3, NHSL3, TNFRSF11A, H4C9, TPRN, PTPRE, MS4A8, CX3CL1

Column: 41467_2018_6498_MOESM7_ESM.xlsx-Sheet1-Unnamed_201
Caption: (Supplementary Table 2) to identify gene-set signatures representing highly expressed cell-type-specific genes (Supplementary data **4**)  Supplementary Data 4
Genes (11): INAVA, NQO1, SLC4A10, PGM2, SLC16A7, SPINT2, GNAI1, GMDS, NEURL3, FAM167A, SPTBN2

Column: 41467_2018_6498_MOESM7_ESM.xlsx-Sheet1-Unnamed_202
Caption: (Supplementary Table 2) to identify gene-set signatures representing highly expressed cell-type-specific genes (Supplementary data **4**)  Supplementary Data 4
Genes (11): KCNN3, HEG1, DKK4, CPLX2, BCL3, CLCN4, KRT10, CXADR, TRIP6, SLC27A6, MBOAT2

Column: 41467_2018_6498_MOESM7_ESM.xlsx-Sheet1-Unnamed_203
Caption: (Supplementary Table 2) to identify gene-set signatures representing highly expressed cell-type-specific genes (Supplementary data **4**)  Supplementary Data 4
Genes (12): PRKCH, CLDN4, SPRED1, C1orf122, MSX1, C1QTNF3, LYZ, NUDT9, KRTAP19-8, ARRB1, RASSF3, HLA-F

Column: 41467_2018_6498_MOESM7_ESM.xlsx-Sheet1-Unnamed_204
Caption: (Supplementary Table 2) to identify gene-set signatures representing highly expressed cell-type-specific genes (Supplementary data **4**)  Supplementary Data 4
Genes (12): CNPY4, ITGA6, RUNDC3A, SYTL2, H1-1, PSAT1, GLI2, HSD17B14, PDGFC, PREX1, PDE3A, MIS18BP1

Column: 41467_2018_6498_MOESM7_ESM.xlsx-Sheet1-Unnamed_205
Caption: (Supplementary Table 2) to identify gene-set signatures representing highly expressed cell-type-specific genes (Supplementary data **4**)  Supplementary Data 4
Genes (12): SLC18A2, MGAM, KLF6, MYO3A, VWA1, CKMT1B, LGR4, CMTR1, CYBRD1, IFITM3, PROX1, CDO1

Column: 41467_2018_6498_MOESM7_ESM.xlsx-Sheet1-Unnamed_206
Caption: (Supplementary Table 2) to identify gene-set signatures representing highly expressed cell-type-specific genes (Supplementary data **4**)  Supplementary Data 4
Genes (11): FOSL1, LAMC1, SCGB3A2, ACVR1B, LDLRAD4, ME1, UGT2B15, KRT17, SLC22A23, TUBB6, UPB1
